Gene lists read by software from the paper's tables and supplementary files (Rummagene). Names were converted to human gene symbols, whatever the organism studied; row order is not kept.

Genes (17): GRIN2B, NOTCH1, SCN2B, SYT15, CACNA1E, SYT4, NOTCH2, SYT9, RELN, RIMS3, STX1A, KIF1B, NOTCH3, CACNA1I, CACNA1C, RIMS4, GRIN2A
Column: mmc12.xlsx-Sheet2-Unnamed_2

Paper: PMC11381896
